Paper: PMC2174485
Gene lists read by software from the paper's tables and supplementary files (Rummagene). Names were converted to human gene symbols, whatever the organism studied; row order is not kept.

Column: 1471-2164-8-383.nxml--Gene_Symbol
Caption: connectivity degree – i.e. the number of edges incident on them – higher than **2**  List of the TGFβ1 interactome hubsTGFBR1FLNAFN1ACTA1ABL1YWHAGCDKN1APXNCCND1DLG1HSPA8CASP3SHC1TRAF1PTPN11IRS1THBS1EWSR1SYKPLSCR1CAV1CTNNB1SMAD3ACTBSTAT1RBPMSBCL2
Genes (27): ABL1, ACTA1, ACTB, BCL2, CASP3, CAV1, CCND1, CDKN1A, CTNNB1, DLG1, EWSR1, FLNA, FN1, HSPA8, IRS1, PLSCR1, PTPN11, PXN, RBPMS, SHC1, SMAD3, STAT1, SYK, TGFBR1, THBS1, TRAF1, YWHAG

Column: 1471-2164-8-383-S1.xls-Foglio1-D
Caption: were obtained independently for each comparison and results are given in the Additional file **1**  Additional file 1List of differentially expressed genes. Genes numbered from 1 to 554 (column A) passed both statistical analyses (SAM and "intensity-dependent calculation of standard Z-score", see Methods), those numbered from 555 to 993 passed only the SAM analysis. The other columns show: (B) the OPERON oligo ID in the OMAD database [50]; (C) the EntrezGene ID; (D) the Gene Symbol; (E) the description of the gene ; (F) genes belonging to the cluster of interacting genes in Figure 3, marked "1"; (G-L) genes up-regulated in cells treated with TGFβ1 have log2 values higher than 0, genes down-regulated have values lower than 0 (values that passed the statistical analysis are in bold); (M) genes up-regulated in the plastic substrate by comparison with the collagen type I have values higher than 0, genes down-regulated have values lower than 0; (N) geometric means of the experiments in columns (G-L)  Click here for file
Genes (887): ABCA1, ABCB6, ABCC3, ABCC5, ABHD2, ABI1, ABL1, ACADL, ACAT1, ACLY, ACOX3, ACSL3, ACTA1, ACTB, ACTN1, ACTR3, ADAM12, ADAMTS3, ADAMTS5, ADAMTS6, ADGRL2, ADGRL4, AGPAT4, AGR2, AHCYL1, AIF1L, AKAP7, AKAP9, AKIRIN1, AKTIP, ALDH2, ALKBH5, ALOX5AP, ALPK3, AMIGO2, ANGPTL4, ANK3, ANKRD44, ANO10, ANOS1, ANTXR2, ANXA1, ANXA3, ANXA4, AP1AR, AP1M2, APOL1, AREG, ARF4, ARF6, ARFGEF1, ARHGAP18, ARHGAP21, ARL6IP1, ARL6IP5, ARL8B, ARRDC3, ASAP2, ASNS, ASPM, ASS1, ATF4, ATOSB, ATP10D, ATP1B3, ATP4B, ATP6V0E1, ATP6V1D, AUNIP, AUP1, AURKB, AUTS2, AVEN, AXL, AZIN1, AZU1, BACE1, BASP1, BCAP29, BCAR3, BCAT1, BCL2, BIN1, BIRC3, BIVM, BLOC1S5, BLOC1S6, BLTP1, BLTP3A, BPGM, BSG, BTG1, C14orf132, C1orf56, C3, C9orf72, CA2, CACNG5, CALCR, CALD1, CALU, CARF, CARMIL1, CARS1, CASP1, CASP3, CAT, CAV1, CBS, CCDC14, CCDC47, CCL2, CCL20, CCN2, CCNB2, CCND1, CCND2, CCR2, CCT7, CD151, CD164, CD24, CD47, CD69, CD81, CDC25B, CDC50B, CDCA7L, CDCA8, CDH13, CDH2, CDH3, CDH6, CDK12, CDK14, CDK2AP1, CDKN1A, CDKN3, CDS1, CEACAM8, CEBPD, CEBPG, CENPF, CENPM, CEP170, CETN2, CHAC1, CHIC2, CHKB, CHMP2B, CIPC, CKB, CLCF1, CLDN1, CLDN12, CLDN3, CLIC4, CLSTN2, CLTCL1, CLU, CNN3, COA4, COG5, COL11A1, COL18A1, COL1A1, COL4A6, COL5A1, COL8A1, COMMD8, CORO1A, CORO1C, COX6C, COX7A2L, COXFA4L3, CPEB4, CPM, CSF2, CSGALNACT1, CSNK1A1, CSRP1, CTC1, CTDSPL, CTH, CTHRC1, CTNNA1, CTNNB1, CTNNBL1, CTPS1, CTSA, CTSC, CX3CL1, CXCL3, CXCL6, CYBA, CYP11B1, CYP1B1, CYTH2, DACT1, DAP, DAPK1, DAPP1, DCBLD1, DCDC2, DCLK1, DCLRE1A, DDX3X, DESI2, DGKA, DGKI, DHFR, DIRAS2, DKKL1, DLG1, DLX2, DNAH9, DNAJB6, DNAJC1, DNAJC10, DNPEP, DOCK4, DOCK9, DPP4, DPY19L2, DPYSL2, DSC2, DSE, DSP, DUSP6, DYNC1LI2, DYNC2LI1, DYNLT3, DYRK2, E2F7, EBI3, EBPL, EEF1A1, EFNA1, EHBP1, EHD1, EHHADH, EIF2S2, EIF5A, ELF2, ELF3, ELMO3, EMC7, EMP1, EMX2, ENAH, ENC1, EPS8, ERF, ETS1, ETV5, EWSR1, EXOSC7, F2RL1, F3, FAM107B, FAM135A, FAM168A, FAM209B, FAM20C, FAR1, FBXW11, FBXW12, FBXW2, FEM1B, FERMT1, FERMT2, FEZ2, FGD6, FGF1, FGF5, FGFBP1, FLNA, FLNB, FMR1, FN1, FNDC4, FOLR1, FOXC1, FOXN3, FOXO1, FPGS, FRAS1, FRK, FRMD6, FUT4, FXYD2, FZD1, G0S2, GABARAPL2, GADD45B, GALNT10, GALNT11, GALNT12, GALNT9, GAR1, GAREM1, GAS6, GBP2, GCNT1, GCNT3, GDA, GDF5, GGCT, GGT1, GJA1, GLDC, GLIPR1, GLRB, GLS, GNG7, GNPDA2, GOLGA4, GOLIM4, GOPC, GPBP1, GPC4, GPD2, GPN2, GPNMB, GPR160, GPRC5A, GRB7, GULP1, GUSB, H1-10, H2AC6, H4C3, HACD1, HADH, HAS3, HDAC9, HGD, HIGD1A, HIPK2, HMGA2, HMGB2, HMGCL, HMGCS1, HMGN4, HMOX1, HNMT, HNRNPA0, HNRNPDL, HOGA1, HOMER2, HOOK1, HPGD, HPRT1, HS3ST1, HS3ST2, HS3ST3A1, HS6ST2, HSD17B11, HSD17B12, HSPA12A, HSPA8, HSPA9, HSPE1, ICAM1, ID1, ID3, ID4, IFI27L2, IFITM1, IFNAR2, IFRD1, IGF2R, IGFBP1, IGFBP5, IL15RA, IL18, IL1A, IL6, IMMT, IMPDH2, INHBA, INKA2, INPP4B, INSIG1, INSIG2, IRS1, IRS2, ISCA1, ITCH, ITGA11, ITGA5, ITGA6, ITGAV, ITGB3BP, ITGB8, ITM2B, ITSN1, IVNS1ABP, JAG1, JARID2, JMJD1C, JPT1, KCNIP3, KCNJ16, KCTD11, KCTD3, KHDC4, KHDRBS1, KHDRBS3, KIDINS220, KIF3C, KIF5B, KITLG, KLF10, KLF9, KLHDC8A, KLHL12, KLHL13, KMT5B, KPNA1, KRT12, KRT17, KRT23, KRT34, KRT7, LACTB2, LAMA4, LAMB1, LAMC2, LAMP2, LARGE1, LARP1, LARP6, LAYN, LBR, LCN2, LCP1, LEPR, LFNG, LGR4, LIMA1, LIMS1, LIMS2, LMCD1, LMTK3, LOC102724197, LOC389831, LONP1, LONRF1, LPCAT3, LPIN1, LPXN, LRP11, LRRC17, LRRCC1, LRRFIP1, LTBP2, LUZP1, LY75, MAF, MAFG, MAL, MALL, MAN1B1, MAP1B, MAP4K4, MARVELD2, MATN2, MATN4, MBOAT2, MCC, MCL1, MCM4, ME2, ME3, MED1, MEGF9, MID1, MID1IP1, MITF, MLLT11, MLLT6, MLXIP, MMP1, MMP2, MMP7, MMP9, MOB1B, MORC3, MORF4L2, MPC2, MPZL2, MRFAP1L1, MRM1, MRPL1, MRPL44, MRPS17, MTFR1, MTHFD2, MUC1, MXD3, MXRA8, MYBL1, MYCT1, MYH2, MYL6, MYO10, NAA35, NAA38, NAPEPLD, NEBL, NECAP1, NECTIN3, NEK4, NEK7, NIBAN1, NIBAN2, NIPA1, NIPA2, NIPBL, NKX3-1, NLGN4Y, NLK, NMT2, NOTCH1, NOTCH2, NPPB, NREP, NRSN2, NT5E, NUAK1, NUP58, NUP62, NUSAP1, OAF, OARD1, OCLN, ODAD2, OGA, OIP5, OPTN, OSBPL10, OSBPL8, OXTR, P4HA2, PALLD, PAM, PANK2, PAPLN, PAPPA, PAQR3, PARP10, PARP9, PAWR, PBK, PBLD, PCDH20, PCSK5, PDLIM5, PDXP, PDZK1IP1, PFKFB2, PFKFB3, PGM2L1, PHACTR4, PHF10, PIP4P2, PKIB, PKMYT1, PLA2G1B, PLAAT4, PLEKHA3, PLEKHB2, PLP2, PLS3, PLSCR1, PLXDC2, PMAIP1, PMP22, PNN, PNPO, POGLUT2, PPID, PPL, PPM1D, PPP1CB, PPP1CC, PPP1R12A, PPP3CC, PRELID3A, PRICKLE2, PRKCI, PRMT2, PRNP, PROM1, PRRC2C, PRRG1, PSAP, PSIP1, PSMB10, PSMB2, PSMB7, PSPH, PTBP2, PTCHD1, PTPN11, PTPN13, PTPN2, PTPRD, PTPRK, PTPRR, PURB, PVR, PXN, QKI, RAB11A, RAB18, RAB20, RAB27B, RAB28, RAB32, RABEP1, RAI14, RAP1GDS1, RASAL2, RB1CC1, RBBP9, RBM22, RBM24, RBM8A, RBP1, RBPMS, RCAN1, RCE1, RCHY1, RCN2, RDH5, RDX, REC8, RHOT2, RIPOR3, RIT1, RNF14, RNF144B, RPF2, RPL12, RPL4, RPS6KA2, RPS7, RRAGD, RRAS2, RRM1, RRM2, RRP1B, RTCA, RWDD4, RYR3, S100A2, S100A4, SAMD13, SAMD4A, SAV1, SC5D, SCD5, SCIN, SCNN1A, SDC1, SDHC, SEC11A, SEC22B, SEC23A, SEC24B, SEC24D, SELENOM, SELENOS, SEMA3C, SEMA4B, SEPTIN10, SEPTIN9, SERPINA1, SERPINA3, SERPINB1, SERPINE1, SERPING1, SERPINI1, SETD7, SFT2D2, SGIP1, SGPL1, SH3KBP1, SHC1, SIAH2, SIK2, SLC16A1, SLC16A9, SLC17A1, SLC17A3, SLC1A2, SLC1A4, SLC1A5, SLC22A15, SLC22A3, SLC25A4, SLC26A2, SLC27A5, SLC2A9, SLC30A1, SLC34A1, SLC35E1, SLC35E3, SLC35G2, SLC38A1, SLC39A10, SLC39A6, SLC4A7, SLC67A1, SLC6A15, SLC6A8, SLC7A5, SLCO2A1, SLN, SLPI, SMAD3, SMARCA1, SMG1, SMYD2, SNAP23, SNRPA, SNX10, SNX18, SNX9, SOAT1, SOD1, SOD2, SOX11, SPARC, SPAST, SPHK1, SPINK13, SPRY1, SPRY4, SPTBN1, SQLE, SREBF1, SRPK2, SRSF7, SS18, SSC4D, SSR1, SSR3, STARD4, STAT1, STC2, STK11, STK24, STK38, STK38L, STMN3, SUN1, SVIL, SYK, SYNC, SYT11, SYTL2, TAGLN, TANC2, TCEA1, TCF12, TDG, TENM2, TENT5A, TEX12, TFPI2, TGFB2, TGFBR1, THBS1, THOC2, THOC3, TJP2, TK1, TLN1, TM4SF1, TM4SF18, TM6SF1, TM9SF2, TMEM167B, TMEM200A, TMEM38B, TMEM45A, TMEM50B, TMEM87B, TMX1, TNC, TNF, TNFAIP2, TNFAIP3, TNFRSF14, TNFSF10, TNKS2, TNPO1, TNS1, TOM1, TOR1AIP1, TPM2, TPST1, TRAF1, TRAF5, TRIB3, TRIM2, TRIM25, TRIM32, TRIM38, TRIM6, TRIP4, TRMT5, TSHZ3, TSNARE1, TSPAN1, TSPAN13, TSPAN17, TSPAN2, TSPAN8, TSPYL5, TTC14, TTC33, TUFT1, TWF2, TXNIP, TXNRD1, U2AF2, UBASH3B, UBD, UBE2J1, UBE2L6, UBE2V2, UBE2W, UBQLN2, UGT2B7, UNC5A, UPK1B, UQCC1, URI1, USP14, USP47, UTP14A, VARS2, VAV3, VCAM1, VDAC1, VDAC2, VEGFA, VEPH1, VOPP1, VWA5A, WASHC5, WDR26, WEE1, WFDC2, WLS, WNT2B, WNT5B, WWTR1, XPOT, YES1, YIF1A, YIPF4, YIPF5, YWHAG, ZBED2, ZBTB1, ZC2HC1A, ZDHHC17, ZDHHC18, ZEB1, ZFAND5, ZFP36L2, ZKSCAN2, ZMAT3, ZMYM5, ZNF12, ZNF248, ZNF443, ZNF552, ZNF644, ZNF655, ZNF91, ZSWIM6
